Gene lists read by software from the paper's tables and supplementary files (Rummagene). Names were converted to human gene symbols, whatever the organism studied; row order is not kept.

Genes (18): ACTB, AKT1, AKT2, AKT3, ANKRD27, BAD, BHLHE41, MAP2K1, MAP2K2, MAP2K3, MAPK1, MAPK3, PLCG1, PLCG2, PRRT2, SPHK1, SPHK2, SRC
Column: JCMM-28-e18462-s001.docx-2-Gene_name

Paper: PMC11157672
